Paper: PMC6930252
Source: Rummagene, which extracts columns of genes from supplementary tables. Genes are given as human symbols even where the study used another organism, and not in the table's order.

Column: 41598_2019_56499_MOESM2_ESM.txt--ANNOTATION_1; 41598_2019_56499_MOESM5_ESM.xlsx-TableS1-3_HGNC
Caption: Supplementary information 2
Genes (481): ROR2, PNCK, FLT1, TESK2, MAP4K3, CAMK4, PKN2, FES, SBK3, PHKG1, NUAK1, EPHA2, STK16, DCLK2, CSNK1D, NPR1, BRSK1, TLK1, EPHA4, MYLK3, CLK2, AKT1, TNK2, RPS6KB2, DAPK2, TYRO3, ACVR2A, CDKL4, PDIK1L, ACVR2B, CDK18, ACVR1, ERBB4, CDK2, WEE1, CDKL2, IRAK4, PRKD1, ANKK1, EPHA10, PLK5, PKMYT1, GUCY2F, CDK9, PEAK1, STRADB, DYRK2, ALK, IGF1R, TGFBR2, SRMS, MARK1, CDKL1, CSNK1G2, CSNK2A2, BMX, RPS6KA2, PSKH2, CDKL5, STK36, RAF1, DAPK3, NEK6, DCLK1, MAP4K5, NTRK2, PDGFRA, RET, MAP4K4, CAMK1G, MAP3K7, CDK12, BTK, CDC42BPG, PRAG1, CIT, RYK, MAPKAPK2, LTK, PRKCA, TNK1, FYN, SCYL3, ULK2, MAPK14, TTBK2, CILK1, CAMKK1, RNASEL, SYK, RPS6KA3, TEC, SLK, STK17B, PRKG2, CLK1, ROR1, CAMKK2, MAP3K5, AAK1, MATK, STK32C, EPHB1, BLK, MAST3, PSKH1, SIK3, DYRK1B, KDR, TTBK1, FLT3, EPHB6, STK3, CDK11B, POMK, RPS6KA4, ILK, ULK3, VRK2, DDR1, NEK9, NRK, BMPR1A, STK32B, CSNK1E, IRAK1, CDC7, NPR2, CDK16, DCLK3, PRKCQ, MAST4, PTK6, DDR2, ACVRL1, MAPK10, RIPK4, AKT3, ITK, PDGFRB, RIPK2, BUB1B, TTN, MAP2K1, ULK1, STK32A, MAP2K4, MAP3K1, WNK1, BMPR2, FGR, AURKB, SPEG, CASK, PRKAA1, CDK20, MAP3K6, SBK1, TYK2, MARK2, TEX14, IRAK3, PLK1, CAMK2G, KIT, SRC, NEK7, MLKL, CDK13, PAK5, RPS6KA1, PKN3, MYLK, PRKACB, AKT2, PHKG2, CDK3, MAPK12, CSK, RPS6KB1, NEK8, MKNK2, EPHA8, PLK4, ROS1, ACVR1B, PRKACG, MYLK2, IKBKE, PAK1, CDC42BPA, MAPK9, STK38, MYLK4, DYRK4, PRKG1, MAP3K2, CDK10, CDKL3, MAP3K21, WNK2, NIM1K, TSSK4, PIM3, SIK1, CSNK1A1, MAPK13, TLK2, GRK2, CHEK1, BUB1, STK26, KSR1, LRRK1, TSSK6, GSK3A, FRK, LIMK2, SNRK, LATS2, PRKCG, WEE2, TEK, STK39, MAPKAPK5, MAST1, NLK, MUSK, ZAP70, MAPK7, GRK7, PRKCH, FGFR3, SIK2, CSNK2A3, ERN2, PLK2, MAP3K9, TESK1, RPS6KA6, EPHA6, MELK, FLT4, RIPK1, YES1, GRK5, AURKA, TRIO, MKNK1, RIPK3, LCK, PDPK1, HIPK3, MAP3K4, ERBB2, STK35, MINK1, DAPK1, RPS6KC1, MAP2K7, EPHA5, IKBKB, PAK4, TIE1, STK25, MAP3K20, PIM2, CAMK1D, NTRK1, NUAK2, MERTK, MAP3K3, FGFR4, SRPK2, GUCY2C, FER, JAK3, ERN1, CDK15, SRPK1, OBSCN, MAP3K14, MAP3K13, IRAK2, PTK2B, RPS6KA5, MAP2K6, CDC42BPB, CLK4, LMTK2, BMPR1B, CAMK2D, FGFR2, TRIB1, STK38L, DSTYK, PBK, MYO3B, MET, GUCY2D, MAPK3, MAP3K10, STK31, PAN3, MAST2, TXK, MASTL, MAP3K15, LMTK1, TAOK2, EPHA7, FGFR1, EPHA1, CDK6, STK33, LATS1, AXL, STK17A, MAP3K12, MAPK6, DYRK1A, EIF2AK3, MOK, STYK1, STK11, CDK17, HIPK1, CHUK, ABL2, LYN, SGK2, PKDCC, NTRK3, MAPKAPK3, SBK2, PLK3, TNNI3K, RSKR, CHEK2, CAMK1, ABL1, TGFBR1, TRIB3, STRADA, PRKAA2, PEAK3, HIPK2, PTK7, GRK3, CSNK1G3, MAP3K11, CDK8, TSSK3, MAP4K1, EPHB3, PRKCZ, MAPK8, NRBP1, TTK, CLK3, BRAF, TAOK3, STKLD1, MAP2K2, PIM1, CSNK2A1, PAK2, KSR2, PRKCE, EGFR, GRK4, CSF1R, MAP4K2, CAMK2B, CDK1, ACVR1C, EIF2AK1, ROCK1, NEK4, CAMK2A, SGK3, ROCK2, CDK4, PRKACA, MOS, RPS6KL1, LIMK1, PAK6, CDK14, NEK10, MAPK15, ERBB3, PXK, EPHB4, EPHB2, ARAF, NEK2, HASPIN, SGK1, SCYL2, CAMKV, DMPK, PASK, EIF2AK2, PRKCI, TBCK, AMHR2, STK4, LRRK2, AURKC, PRKCD, CDK5, EPHA3, TP53RK, OXSR1, NEK1, MAP2K3, CDK19, MAPK4, VRK3, MAPK1, LMTK3, GRK6, PRKCB, NRBP2, MAP3K8, TNIK, MST1R, NEK11, INSR, CSNK1G1, STK40, CDK11A, ULK4, WNK4, MAK, HCK, STK10, MYO3A, HUNK, PTK2, INSRR, PINK1, PRKD2, MAP2K5, CDK7, BMP2K, PRP4K, TSSK2, WNK3, VRK1, GRK1, KALRN, HIPK4, PRKX, TRIB2, GAK, PAK3, STK24, PIK3R4, EIF2AK4, TAOK1, PRKD3, MARK3, SCYL1, SRPK3, UHMK1, BRSK2, MAP3K19, CSNK1A1L, JAK2, MARK4, MAPK11, TSSK1B, PKN1, GSK3B, JAK1, NEK3, TBK1, DYRK3, NEK5

Column: 41598_2019_56499_MOESM5_ESM.xlsx-TableS1-2_Gene
Caption: accessions, gene name synonyms, kinase group names, and domain boundaries is provided in Table **S1**  Supplementary information 5
Genes (467): IRAK1, MAP3K20, CDC42BPG, GAK, IKBKE, PXK, INSR, CDK1, TTN, EPHB3, PTK6, BRSK1, CDK7, STYK1, MAP3K3, CILK1, AMHR2, ERN2, MAPK6, ACVR1, PRKG2, DCLK3, AKT3, BMPR1A, TTBK2, HUNK, STK32A, CDC7, TBCK, MET, KDR, MYLK4, PRKCD, NTRK2, MAP3K2, DYRK2, CSNK1D, NEK3, MYO3A, FER, STRADA, EGFR, NPR1, NIM1K, PASK, GUCY2C, MAP3K7, STK31, TNIK, AURKB, CSNK1G2, PHKG2, ROS1, NEK11, TLK1, MAPK9, TSSK4, MAP4K4, VRK2, NTRK3, PTK2B, NEK9, HIPK1, CSNK2A2, MAP3K10, ANKK1, PRKD1, CLK4, WNK4, VRK1, RIPK3, CLK3, PLK3, NUAK2, NUAK1, MAP4K1, ROR2, TSSK3, GRK3, MERTK, PRKACA, MAP3K1, EPHB2, FES, MAP3K9, MAP3K11, NRK, PAK2, ERN1, SRPK1, MAP3K12, PKDCC, CDK9, STK38L, IGF1R, TRIB1, FLT4, RPS6KB2, STK25, TESK1, EIF2AK3, CSNK2A3, CAMK2A, KIT, EPHA1, TSSK2, EPHA7, CHEK1, CDKL5, ROCK1, GSK3B, TEC, AAK1, MAPK11, SRMS, IKBKB, LATS2, PAK1, CAMK2B, CDK17, PRKG1, PKMYT1, MARK2, DAPK2, MKNK2, FGR, HIPK4, EPHA3, CDC42BPB, POMK, STK17A, CDKL1, LRRK1, LMTK2, GUCY2F, PLK5, SGK1, FGFR4, CAMKK1, AXL, TXK, SBK3, DSTYK, BUB1B, MATK, MARK3, MAP3K5, LIMK2, EPHA6, CDK18, MAST4, PRKACG, HIPK2, CDK4, ILK, BMX, TRIO, MAP3K8, MAP3K14, STK4, STK32B, STK32C, SGK2, ARAF, DYRK4, PKN2, ERBB2, CDKL2, LYN, YES1, SRC, TESK2, SRPK3, EPHA5, INSRR, FLT3, NEK6, EIF2AK2, SBK1, MAK, CAMK1G, MAST2, PBK, CASK, ACVRL1, PHKG1, PRKCI, MAP2K4, SNRK, FRK, CDK11A, PRP4K, CDK10, PRKX, MAP4K2, PRKD2, PTK7, PKN3, CSNK1G1, VRK3, CDKL4, STK35, MAP3K15, PAK4, MAP3K13, FGFR1, SIK3, CDK3, CAMKK2, GRK7, PDPK1, STRADB, AURKA, MASTL, PIM3, PIK3R4, MAPK14, KSR1, ERBB4, ERBB3, RET, AKT1, CSNK1A1, CSK, PLK2, PTK2, CLK2, MAST1, PRKAA1, CSF1R, SCYL1, ABL1, CDC42BPA, MYLK2, GRK4, KSR2, NEK1, TGFBR2, MAPK3, PLK4, SRPK2, PRKCE, DCLK2, MARK1, MINK1, MST1R, STK40, BLK, LCK, EIF2AK1, STK36, MYO3B, EPHA4, TGFBR1, CHUK, MAPK1, ROR1, PRAG1, MOK, CDK12, MAP2K3, CDK8, UHMK1, CAMK4, PAK6, LTK, TSSK1B, IRAK3, TAOK1, NEK2, PLK1, RIPK2, CDK6, PRKCB, EPHA2, MAP3K4, CAMK1, STK38, ZAP70, PDIK1L, TAOK2, ABL2, CSNK1E, BMPR1B, NEK5, MAP2K6, PAK3, TLK2, CDK19, DAPK3, ULK1, WEE1, PIM2, MYLK, WNK2, RYK, MAPK13, TRIB3, TSSK6, AKT2, CAMK2D, CSNK1A1L, TP53RK, TTK, MAP3K19, PRKCG, WNK1, MOS, TRIB2, WEE2, CDK5, SBK2, PINK1, TIE1, MYLK3, MAPK15, PRKACB, NTRK1, ACVR2A, TNK1, SGK3, PEAK1, TBK1, FYN, ULK2, MAPK10, IRAK4, GUCY2D, NEK8, MAP2K2, HIPK3, PDGFRB, LIMK1, GRK1, TTBK1, BRAF, PDGFRA, STK10, TEX14, MAPK8, ROCK2, CSNK1G3, RIPK4, DYRK1B, HASPIN, MAP2K5, PRKCQ, LATS1, BMP2K, PEAK3, MAPKAPK5, CDK11B, EPHB4, CAMKV, MAPK7, PRKCH, SIK1, CDK14, DAPK1, NLK, FGFR2, BUB1, WNK3, MAPKAPK2, PSKH2, CLK1, PIM1, MELK, MAP2K1, CSNK2A1, LRRK2, STK17B, BMPR2, PAK5, RSKR, DDR2, CAMK1D, STK3, ACVR2B, MKNK1, NEK10, STK16, NPR2, RPS6KC1, MAP4K5, MUSK, CDK20, MAP2K7, BRSK2, TEK, RIPK1, GRK6, ACVR1C, EPHA10, CDKL3, EPHB6, TYRO3, CHEK2, OXSR1, FLT1, MLKL, CDK13, RAF1, SCYL2, FGFR3, MAPK4, DDR1, PSKH1, TNNI3K, DCLK1, CDK16, MAP4K3, PAN3, ULK3, SCYL3, MARK4, MAST3, NEK4, PNCK, PRKD3, BTK, AURKC, CAMK2G, SIK2, DMPK, MAPK12, RPS6KL1, HCK, LMTK3, RPS6KB1, MAP3K21, STK39, ULK4, GRK5, STK26, STK33, STKLD1, CDK2, DYRK1A, SLK, GSK3A, PKN1, ITK, NEK7, IRAK2, EPHB1, PRKAA2, NRBP1, LMTK1, SYK, ACVR1B, CIT, PRKCZ, MAPKAPK3, DYRK3, EPHA8, GRK2, RNASEL, MAP3K6, ALK, CDK15, TAOK3, STK11, TNK2, PRKCA, STK24, KALRN

Column: 41598_2019_Article_56499.nxml--Kinase_with_longest_insertion
Caption: protein kinase domain. For the description of the labeled structural elements refer to Table **2**  Summary of multiple sequence alignmentIRAK4PAN3PINK1KKCC1/2E2AK3STK40KS6C1MKNK1SRPK2GWLPI3R4BMPR2MP2K2CDC7IKKA
Genes (10): SRPK2, PAN3, STK40, BMPR2, CDC7, PINK1, IRAK4, MKNK1, CHUK, MASTL
